Gene lists read by software from the paper's tables and supplementary files (Rummagene). Names were converted to human gene symbols, whatever the organism studied; row order is not kept.

Genes (8): ALDH1A1, CD44, GAPDH, KLF4, NANOG, PDK4, POU5F1, SOX2
Column: 41416_2020_865_MOESM1_ESM.docx-1-Genes
Caption: epithelial markers, CK7 and AE1/AE3, and negativity for the fibroblast marker, CD45 (Supplementary Fig. **S1**)  Supplementary Information

Genes (7): AKT1, BMI1, KLF4, PDK4, POU5F1, SOX2, STAT3
Column: 41416_2020_865_MOESM1_ESM.docx-2-Protein
Caption: epithelial markers, CK7 and AE1/AE3, and negativity for the fibroblast marker, CD45 (Supplementary Fig. **S1**)  Supplementary Information

Paper: PMC7374705
